Source: Rummagene, which extracts columns of genes from supplementary tables. Genes are given as human symbols even where the study used another organism, and not in the table's order.

Genes (9): SF3B3, MDM4, AZIN1, MDM2, GLI1, ABI1, LYST, SRP9, APOBEC3D
Column: 12967_2014_Article_370.pdf-3-Gene

Genes (9): ABI1, APOBEC3D, LYST, SF3B3, AZIN1, MDM4, SRP9, ADARB1, MDM2
Column: 12967_2014_370_MOESM2_ESM.pdf-0-Unnamed_0

Paper: PMC4341880
